Source: Rummagene, which extracts columns of genes from supplementary tables. Genes are given as human symbols even where the study used another organism, and not in the table's order.

Genes (12): ALOX5, BNIP3, CLU, DHX58, GBP2, HLA-B, ITGA2B, LAG3, NLRC5, NOD1, NOD2, RSAD2
Column: 42003_2025_Article_8844.nxml-Table_2-FDR

Genes (33): ALOX15, ALOX5, ATG5, BNIP3, C3, CALM1, CFD, CLU, DHX58, EGR2, ELANE, GBP2, HLA-B, IL36R, ITGA2B, KLRG2, LAG3, LRRK2, MARCO, MTOR, NLRC5, NOD1, NOD2, PAX5, RELB, RSAD2, RUNX1, SKI, SLC11A1, SPIB, TRIM22, UBE2N, YWHAQ
Column: 42003_2025_8844_MOESM3_ESM.xlsx-S5_CMRs-Unnamed_2

Genes (624): ABCB1, ABL1, ACE, ACKR2, ACKR3, ACSL1, ADA, ADAR, ADORA2A, AGT, AHR, AICDA, AIF1, AIM2, AIRE, AKT2, ALOX12, ALOX15, ALOX5, ALOX5AP, ALPL, ANPEP, APBB1IP, APOBEC3G, APOL6, APP, ARG1, ARG2, ARHGDIB, ATF2, ATF6, ATG12, ATG3, ATG5, ATM, ATP6V0D1, ATP6V1B2, B2M, BATF, BATF3, BCL10, BCL2, BCL3, BCL6, BDKRB1, BDKRB2, BECN1, BLK, BNIP3, BPI, BST1, BST2, C1QA, C1QB, C1QBP, C1R, C3, C3AR1, C4BPA, C5, C5AR1, C6, C7, C8A, C8B, C8G, C9, CALM1, CAMP, CARD11, CASP10, CASP4, CBL, CBLB, CCL1, CCL11, CCL13, CCL16, CCL17, CCL18, CCL19, CCL2, CCL21, CCL22, CCL24, CCL25, CCL26, CCL27, CCL28, CCL3, CCL4, CCL5, CCL7, CCL8, CCR1, CCR10, CCR2, CCR6, CCR7, CCR8, CD160, CD19, CD1A, CD1D, CD2, CD22, CD274, CD28, CD36, CD38, CD3E, CD3G, CD4, CD48, CD5, CD53, CD6, CD69, CD7, CD70, CD80, CD81, CD83, CD84, CD86, CD8A, CD9, CDH1, CDH5, CDK4, CEACAM3, CEACAM6, CEACAM8, CEBPB, CFB, CFD, CFH, CFI, CHUK, CIITA, CLEC4E, CLEC6A, CLU, CPA3, CRADD, CRP, CSF1R, CSF2, CSF2RB, CTSC, CTSG, CTSS, CTSW, CTSZ, CUL1, CUL9, CX3CL1, CX3CR1, CXCL1, CXCL12, CXCL13, CXCL14, CXCL16, CXCL17, CXCL2, CXCL3, CXCL5, CXCL6, CXCL8, CXCL9, CXCR1, CXCR5, CYP2E1, CYSTM1, DDAH2, DDOST, DDX5, DEFA4, DEFB1, DHX58, DNAJA2, DNAJC10, DPP4, DTX3L, EBI3, EGLN1, EGR1, EGR2, EIF2AK3, EIF3F, ELANE, ELP1, ENTPD1, EOMES, EPHX2, ERN1, ETS1, EVL, F5, FADD, FASLG, FBXO6, FCER1A, FCER1G, FCRL2, FCRL4, FGR, FKBP5, FOS, FOXO1, FPR1, FPR2, FURIN, FYN, GAB2, GADD45B, GBP1, GBP2, GBP4, GCA, GFI1, GNS, GPI, GPX7, GZMA, GZMB, GZMH, GZMK, HAMP, HAVCR2, HCK, HDC, HERC5, HK3, HLA-A, HLA-B, HLA-C, HLA-DMA, HLA-DMB, HLA-DOB, HLA-DPA1, HLA-DPB1, HLA-DQA1, HLA-DQB1, HLA-DRA, HLA-DRB1, HLA-E, HLX, HMGB1, HMOX1, HSD11B1, HSP90AA1, HSP90AB1, HSP90B1, ICAM1, ICAM3, ICAM5, ICOS, ICOSLG, IDO1, IFI16, IFI35, IFI44, IFIH1, IFIT1, IFIT2, IFITM1, IFITM2, IFITM3, IFNA2, IFNA5, IFNA6, IFNA8, IFNAR1, IFNB1, IFNG, IFNGR1, IFNGR2, IFNL1, IFNL2, IGF2R, IGFBP7, IKBKB, IKBKE, IKZF1, IKZF2, IL10, IL10RB, IL11, IL11RA, IL12A, IL12B, IL12RB1, IL12RB2, IL13, IL16, IL17A, IL17B, IL17C, IL17D, IL17F, IL17RA, IL17RD, IL18, IL18RAP, IL19, IL1A, IL1B, IL1R1, IL1R2, IL2, IL20, IL20RA, IL20RB, IL21, IL21R, IL22, IL22RA1, IL23A, IL23R, IL26, IL27, IL27RA, IL2RA, IL2RB, IL3, IL31RA, IL33R, IL34, IL36A, IL36R, IL38, IL4R, IL5, IL6, IL7, IL7R, IL9, IRAK2, IRF1, IRF4, IRF8, IRF9, IRGM, ISG15, ITGA2B, ITGA4, ITGA5, ITGAE, ITGAX, ITGB1, ITGB2, ITGB7, ITK, ITLN1, ITLN2, ITPR3, JAK1, JAK2, JAK3, KCNJ2, KDM6B, KIR2DL1, KIR3DL1, KIR3DL2, KIR3DL3, KLRB1, KLRC1, KLRC2, KLRC3, KLRC4, KLRD1, KLRF2, KLRG1, KLRG2, KLRK1, KPNB1, LAG3, LAMP1, LAMP3, LCK, LCN2, LCP1, LCP2, LDHB, LGALS3, LIF, LILRA1, LILRA4, LILRB1, LIMK2, LITAF, LRG1, LRRK2, LTA, LTBR, LTC4S, LTF, LY96, MAFB, MAP1LC3A, MAP2K2, MAP2K3, MAP2K4, MAP2K7, MAP3K1, MAP3K5, MAP3K8, MAP4K2, MAPK1, MAPK11, MAPK13, MAPK8, MARCKS, MARCO, MASP1, MASP2, MAVS, MBL2, MEFV, MGAM, MIF, MR1, MS4A4A, MT2A, MTOR, MX1, MYC, NAMPT, NDUFS8, NEO1, NEU1, NFATC2, NFATC4, NFIL3, NFKBIA, NFKBIZ, NKG7, NLRC4, NLRC5, NLRP1, NOD1, NOD2, NOS2, NOTCH1, NOTCH2, NPC2, NT5E, NTNG2, OAS3, OSM, P2RX7, PANX1, PARP1, PAX5, PDCD1, PDCD1LG2, PDGFB, PDGFRB, PDHB, PECAM1, PELI1, PELI2, PFKFB3, PIGR, PIK3C3, PIK3CA, PIK3CB, PIK3CD, PIK3CG, PIK3R3, PIK3R4, PIK3R5, PIK3R6, PLA2G2E, PLAAT4, PLCG2, PLEK, PLEKHA1, PLG, PLIN4, PNOC, POU2F2, PPBP, PPIA, PRDM1, PRKCA, PRKCQ, PSMB10, PSMB7, PSMC2, PSMD7, PSTPIP1, PTGER2, PTGER4, PTGS2, PTPN4, PTPN6, RAB31, RAB7A, RAC2, RAF1, RAG1, RELB, RGMA, RHOG, RIGI, RIPK1, RIPK2, RIPK3, RNASEL, RNF114, RORC, RPS6KA1, RSAD2, RTRAF, RUNX1, RUNX3, S100A12, S100A8, S100A9, S1PR1, SAMHD1, SCARB2, SELL, SELPLG, SERPING1, SIGLEC5, SIRPA, SKI, SLAMF1, SLAMF6, SLAMF7, SLC11A1, SLC2A1, SLC2A3, SMAD3, SMAD4, SOCS1, SOCS3, SOD1, SORT1, SPIB, SRC, STAT2, STAT4, STAT5A, STAT5B, STING1, STT3B, TAB2, TAL1, TANK, TAP1, TBK1, TBX21, TCF4, TCF7, TCIRG1, TCN2, TGFB1, TGFB3, TGFBI, THBS1, THOP1, THY1, TICAM1, TIFA, TIGIT, TIMP2, TIRAP, TLN1, TLR1, TLR2, TLR3, TLR5, TLR6, TLR9, TMEM140, TNF, TNFAIP3, TNFAIP6, TNFRSF10C, TNFRSF11A, TNFRSF13B, TNFRSF13C, TNFRSF17, TNFRSF1A, TNFRSF1B, TNFRSF4, TNFRSF8, TNFRSF9, TNFSF10, TNFSF15, TNFSF18, TNFSF4, TNFSF8, TNFSF9, TOLLIP, TPP1, TRAF1, TRAF2, TRAF4, TRAM1, TRAT1, TRIM21, TRIM22, TRIM25, TRIM56, TXK, TXNIP, TYK2, UBE2L3, UBE2L6, UBE2N, ULK1, VAMP3, VTN, VWF, WIPI1, XCL1, YWHAQ, ZAP70, ZBTB16
Column: 42003_2025_8844_MOESM3_ESM.xlsx-S9_Candidate_CpGs-Unnamed_3

Genes (19): ALOX15, ALOX5, ATG5, BNIP3, C3, CFD, EGR2, ELANE, ITGA2B, KLRG2, MTOR, PAX5, RUNX1, SKI, SLC11A1, SPIB, TRIM22, UBE2N, YWHAQ
Column: 42003_2025_8844_MOESM3_ESM.xlsx-S11_Validation_CpGs-Unnamed_3

Paper: PMC12511422
